Gene lists read by software from the paper's tables and supplementary files (Rummagene). Names were converted to human gene symbols, whatever the organism studied; row order is not kept.

Genes (912): LRRC49 SERPINI1 NME4 DVL3 MSL3 PTPN9 ZNF593 CXorf49B CEBPA KIFC1 ATP11A UBXN2A CDKL1 UBIAD1 KRTAP10-12 KCNIP3 NPR3 GALNT15 DGKK MC5R FOXI2 URGCP-MRPS24 IFNGR2 WASHC4 TMEM255B ATOH8 ACOXL BAHD1 CDH23 GAGE1 KCTD17 ARNT2 ABCA7 IAH1 RABEPK THUMPD2 PXN ZNF786 TEF THAP12 CDR2 LNX2 SEC14L4 SLC13A3 PPM1L MYPOP GPR135 LMF1 TOM1L1 KLC1 TAMM41 ZNF253 USP46 SKI GRIN3A DEK MCM6 ZFY GPR137C TRIP10 ETS1 PGAP2 CLK4 ENG MRM1 SNRPG PLK4 TGIF1 SLC35C1 NMT1 MYRIP TMEM53 ENTPD2 SULT4A1 GPR176 PAFAH2 TNNI1 TCTN2 NUDT3 MDK PLXNA3 KCNJ2 TBKBP1 RIMS3 FRMD3 EIF4H SNX18 EPB41L2 PPP4C SLFN11 HNF1B POPDC1 AHDC1 DNAJC17 RSPH10B ATP1A1 RCBTB2 NUF2 MARS2 ABTB3 TMEM130 HTRA1 PLEKHG5 ARAP2 RER1 SETD2 SINHCAF SENP1 SLC7A8 USP18 NFIB GAL3ST3 MKS1 GATD1 SLC47A2 PRNP NCOR2 ZNF331 DSG2 PRUNE2 RFX6 CYB5R5 TDG CNPPD1 CFLAR KLHL11 DCUN1D4 KCNMA1 ST6GAL2 CENPQ SF1 RBM20 PITPNC1 ANKRD12 EDA2R EXOC3 SCUBE1 VANGL1 BACH2 ZNF703 ABHD5 SOWAHC CR1L RNF24 KCNIP1 B4GALT6 REEP1 RIMKLB SDK1 LCE5A ITM2C B3GALT5 OPRL1 UQCC4 MYMK ATE1 CAPZB NACAD GDF9 GUK1 CISD2 USP17L12 AUP1 CROT CCDC57 CORO1B VWA1 KCNK9 RAB6A TRIM33 ATP1A2 CCL22 RNLS RBM48 SRA1 ADGRG3 TPM1 ALDH2 SMARCA5 CYB561D2 MYC CTTNBP2 ERBB4 ANGEL2 MPP3 CELF5 IFT54 KEAP1 BIRC2 RCVRN XKR6 INSYN2A SMTNL2 PRAP1 MPPED2 EIF4E1B TEDC1 HGFAC GCLM TSPAN4 RBX1 LEPROTL1 ITGB5 MAGEA2 ACTG1 SMCO3 BMP7 DENND10 FRMD8 ZNF804B SUPT20H ARCN1 NCAPD3 NTSR1 REEP3 DMC1 FKBP5 ACVR2A BICC1 HDAC9 MDH2 NR4A3 ZIC3 ZNF248 PNPLA7 CWF19L2 CUL1 NIPA1 FMNL2 UBA52 GPR83 HELB UNC5A DPYSL5 SP6 PKP4 KLK7 SHE TMEM43 ZNF692 TGFB1I1 EEF1AKMT2 SYNPO2L ZNF350 NR2F2 ZSWIM4 HAT1 SCGN DHRS4L2 CHRNA3 TNFRSF10C BLOC1S5 SUN2 CELSR1 ARMC12 POLB STK25 TINF2 AK4 BCAP31 CYP51A1 HS3ST2 DENR SCGB2B2 SIMC1 FBXO39 CTAGE4 ATG2A CASKIN2 SCCPDH EIF5B PDLIM2 DENND3 PNMA6A CAPN5 SUMO2 GSR URGCP SNX6 ITGAX RHBDL3 SIX1 DOCK6 AASDHPPT PTMA CCDC170 ADARB1 XBP1 INSM1 RNF19A FERMT2 EIF3K NECTIN3 ZNF175 RYR2 IGF2BP3 MVB12A ASXL2 ITPR1 TESC TMEM192 SLC10A3 GSTO2 ROR1 STX16 TLDC2 TSPOAP1 UVSSA TMEM185B NPIPB5 NREP IGF2 PHF3 CTNNA2 CCNO FOXO3 SNAI3 PDS5A CIAO1 FARP1 TRPM7 ATP6V0C EEIG1 MICOS10 EGR4 ACVR1C ABL2 NPB IRX5 PRICKLE4 NFASC BCLAF1 ZNF32 VPS37D NEDD1 NXN PRPSAP2 PGM5 SCAF1 MAPK6 ALDH1A2 PERP N4BP1 MAPK7 HDDC3 RGCC STAT5A PANK2 CAPN1 KCNS3 XKR8 SMCO4 EZH1 KIF5B PACSIN3 HMGCR SLC2A13 GCFC2 RNPEPL1 RNF180 CCDC69 GAGE2A MORN1 DYNLT4 CNNM2 OCIAD1 AKAP5 NDUFAF4 ATAD1 KCNE1 ZC3H14 TSKU STMP1 PKNOX2 CHRND FOXL2 IGSF9 SPATA22 TPD52L2 HPS3 HOXD9 CEP57L1 PPA1 ANKRD65 XRCC1 RBBP7 GPRIN1 ZNF276 ZSCAN32 USP12 ZNF544 YY1AP1 SERPINB6 ZC3HAV1L PKD1 EIF4A1 LHX8 GPSM2 HEY2 NAAA TESMIN CELF1 FMC1-LUC7L2 FANCL GPR157 GPR153 NUCKS1 MAPKAPK3 IFT22 SDR39U1 NUDT22 PCDHGC4 CTBP2 ALOX5 DNAJC11 GADD45GIP1 RAD21L1 METTL16 DHDDS CCDC14 EFTUD2 ZBTB21 TPRN SLC16A11 GNRH1 ASMT MPC2 MRPL45 COMP ATP23 PTP4A2 BMP8B ASPG ANKRD11 RAB12 SGSM2 DYRK1A PDPK1 SPTB INTS8 AMN1 FAAH SYNE1 NDUFAB1 FANCD2OS FAHD2B GPR26 KCNQ2 LAMB3 ELOVL1 P4HA2 SERTAD2 NETO2 GDF10 PSMD3 HR TK2 HECTD4 NRXN3 FN1 MYB TNFRSF10B SH2B1 PCCA CPVL ADRB3 SPAG6 UBR3 WASHC3 PNRC2 SLC39A4 ISLR2 TNFAIP3 RCAN3 DUOXA1 ARPC1B DDX52 CLDN18 ATP7B FRY PTPN20 PHC1 TMPRSS4 GCM2 STAU2 DRC8 AHCTF1 HNRNPDL TMEM54 EIF5 TLE5 HNRNPAB PIANP PRKAG1 PASK PBX3 PRKRA SPNS2 PARVB ARHGAP22 RRM2 MED26 NXPH2 CCDC102A FTL ZBTB9 NIPSNAP2 FGFR2 FAM220A PALM2AKAP2 MED8 PCGF2 WFS1 ANAPC4 CNTNAP2 MAP2 SH3GLB1 KANSL1 ADIPOR1 EPC1 FOXN3 A4GALT ZNF646 SLC38A7 PPP1R27 BRD10 CSRNP1 VAMP3 SHISAL2A PRKCZ RRP1 DCP1A PNMA1 ADAM15 FAM193A NFYA EPS8L1 TCF7L1 FTHL17 FRMPD1 ATRAID ARK2C TMEM50B PPIA FZD9 C12orf71 ZNF254 DCAF5 ERBIN RFPL1 ANKLE2 SLC18A2 WDR37 TNS2 ONECUT3 DOK7 CDH11 MSANTD3 IRF2BP2 SDHAF1 SLC25A22 ST6GALNAC3 ANPEP BAIAP3 ACSL4 ARPP21 GSN GPCPD1 XYLT2 PCDH1 PPP2R2C LY6H ADCK2 MBOAT2 ACHE IRAG1 PPP6R2 PRSS41 KIFC3 ZMYM2 ARL3 SLC31A2 FGF18 NADK2 ARC FRS3 HSPB7 SH2D6 SCD5 TYRO3 YOD1 CD209 CCN6 RPLP2 GNMT TTC9C FIGLA WASF2 TRIM35 TTLL10 CALU ADAMTSL5 POTEB3 LGALS8 TTLL7 OAF PHYH SEZ6 PPP1R12C PIGX ZNF148 PPM1M PSMG1 KRIT1 N4BP3 IRGC RBP3 GABPB1 GRIK4 P4HA1 GLP1R SLC38A6 CYFIP1 CA4 DDHD1 WIPF1 ZCCHC7 HCFC1 HADHB NLK OR51Q1 MAP3K11 INPP5A GPX7 RBPMS2 GPAT3 TMEM131 EIF1AD ATP2C1 CXCR4 DDHD2 LRP4 ASB13 RBFOX2 FABP3 MED15 PAK6 TMEM179B SCO2 RAB26 VPS29 CDC14B VPS54 LRRC28 CAPZA2 SRRM3 VPS13D SCARB2 PLCH2 GDPD5 C11orf71 SLC22A3 WNT7A NKX2-6 PTPRR FCER1G OSCP1 ELAVL3 RASSF10 STK32A CRK ENTR1 NRXN2 ARHGEF28 ECHS1 PHF6 STK33 HDGF CLUL1 GNG4 HNRNPR SLC4A4 SLC22A4 ZNF33B TMEM160 HLA-DMB ALAD RELL1 ENGASE FUBP3 FKBP2 AK3 PDIA3 LMBR1 POLR3GL FRRS1L KIAA1143 PAWR CD55 F10 DBN1 PLA2G2E SGCB DPM2 FAM117B SGSM1 IGF2BP2 CSAG1 LPIN3 SOD2 PKDCC SOX18 NIPAL2 ZDHHC23 GRIN2A PSTPIP2 CYP4V2 MGA DCHS1 CDKN2C REXO4 SPACA5 ARF5 KIT SFXN4 MYO1B CCDC9B TPMT PSTPIP1 STAG3 FAM13C SPSB2 ERAP1 ZNF3 ENTPD7 ANKS1B NMB NR3C1 SYT10 ANKRD50 KCTD14 PREP S1PR5 SPTBN2 SCTR TRIM29 HAPLN3 CTDSP1 SPATC1 TMEM151A PACS1 ZFAND6 YBEY MRPL2 SCT ICA1 LY6E INTS9 TARBP2 ZBTB7A SLC30A8 HOXD8 FLNC STT3A PEDS1 NKAIN1 PXDN TXNDC17 H3-4 BHLHE23 KAT6A MRPL35 CRIP2 TNIP2 ABCF1 CGREF1 PARD3 HS3ST3A1 DOCK5 DACT2 NR5A2 XIAP ARHGAP45 MAFK MYCBP NCOA3 PHC2 FDFT1 SRSF9 ZNF497 OSBP2 ZNF626 SNAP25 COA4 OLA1 BCAT2 TMEM165 TBR1 ZNF98 CFAP74 SLC25A12 FASTK GPSM1 POTEB LYSET UBA1 FRS2 SCN8A RECQL4 PCID2 CARM1 TIMP4 F2RL1 SLC6A14 EPG5 RNF170 LRRC37A3 S100A13 LTBP4 FZR1 SLC26A4 IL17RA KDM4B ZNF622 C5orf52 SLC38A5 DAZL B3GNT2 LMNTD2 DDT ZSCAN25 HSP90AA1 PRKAR1B FMNL1 APOO CDK10 PARL AEBP2 SURF1 GXYLT1 DGKE THAP5 PDSS1 CHRD HTATSF1 SLC33A2 C5orf24 KDF1 SRRT ZNRF3 EBAG9 CADM2 TNIP1 RPL36 TELO2 NSDHL MAP3K20 FBXL17 CBR4 EHMT2 PWWP2B PIP4P1 CDKL2 LBX1 CLCN6 ASPSCR1 KMT5B STON1 DESI2 RTN1 CREBRF NGLY1 HLA-DPA1 ZMYND15 CYP20A1 TIMCC PSPH SPATA31A7 NEURL3 DCAF10 NRN1 MTM1 NAV1 EPHX4 PGBD1 PLD5 CIDEC HOXA6 POU3F1 TEKT4 NRGN KDM2B INPP5E GDI1 DTX4 PIGM CHID1 NOX4 PCDHGC5 RANBP9 ZNF737 TMEM8B CNTN5 COBLL1 NMNAT1 MRPL40 ZNF746 PODXL2 TBC1D14 UCHL5 AMFR CIPC
Column: 13046_2019_1322_MOESM7_ESM.xlsx-Table_S2_2-Unnamed_1
Caption: sgRNAs and validated non-target control sgRNA [35] were cloned into lenti-sgRNA (MS2)-zeo-backbone (addgene #6142**7**)  Table S2. Analysis of screen and TCGA data. (a) NGS analysis with MaGeck (significant candidate sgRNAs with FDR cutoff 0.1 and high_in_treatment = true). (b) list of converted screen sgRNA candidates to official gene symbols, (c) Candidate genes with clinical amplification on CNA based on Comprehensive analysis of muscle-invasive bladder cancers characterized by multiple TCGA analytical platforms on CbioPortal. (XLSX 9460 kb)

Genes (847): SPAG6 ZNF626 VAMP3 ANKLE2 ANPEP CENPQ IRAG1 PRPSAP2 XBP1 PCGF2 NRN1 ZNF248 CCN6 NDUFAB1 MPP3 CPVL ADARB1 CXCR4 NIPAL2 RBBP7 WASF2 PHF6 GPR153 KDF1 NOTCH1 ARHGAP22 ST6GALNAC2 RNF24 OLA1 ATRAID LYSET RIMS3 H3-4 HTRA1 PHC1 B3GNT2 NME4 FANK1 NXN RCVRN ZDHHC23 TAMM41 ZNF253 ANAPC4 CIPC PALM2AKAP2 ZNF746 DPM2 DCUN1D4 DDX52 SPATC1 ZFAND6 LAMP3 LY6H XIAP DENR HNRNPR BCAT2 ADGRG3 TEF TLNRD1 INPP5A RAB12 MCM6 DENND3 MICOS10 MTM1 OLIG1 EIF4E1B CYB5R5 CIAO1 TRPM7 ZSWIM4 SCTR RNF170 HOXA6 ANKRD11 TMEM50B WDR37 ITGAX LCE5A EXOC3 NCOR2 GPAT3 SRA1 CFAP410 ENTPD2 ADAM15 ST6GAL2 HR NRXN2 LRP4 NIPA1 STAT5A IGF2BP3 SLC22A4 EEF1AKMT2 PLD5 CYFIP1 PRUNE2 ARMC12 USP18 PRAP1 POLB DTX4 TEKT4 SLC33A2 TCF7L1 EZH1 ADAMTSL5 KCNK9 MED15 CGREF1 BMP8B UCHL5 CAPZB INSM1 FMNL2 ATOH8 CLK4 FRRS1L KMT5B ACSL4 ALOX5 GPX7 FAAH PNRC2 SDK1 KCNMA1 FRMD8 BCLAF1 GRIN3A ANKRD50 NKAIN1 CELF1 KCNE1 ASPSCR1 SP6 SMCO3 MCPH1 INTS8 UVSSA ANKS1B DNASE2 SNX6 FKBP5 NEDD1 ARPP21 SCCPDH CISD2 SLC38A7 IRGC NMB CAPZA2 ACOXL SINHCAF NOX4 SLC16A11 PRKAR1B ABCA7 PIGX GNG4 TBR1 OCIAD1 SFXN4 MAP3K20 MAFK ENTPD7 GPR176 PIGM RNLS PKDCC NMNAT1 KIFC1 TNIP2 GRIN2A EIF4H BICC1 BRMS1 NR3C1 EPC1 PPIA TMEM160 BCAP31 CASKIN2 FLNC APOO KLHL11 WASHC3 ATP1A2 SPTBN2 GLP1R GNMT IRX5 ZNF593 TGFB1I1 CCDC170 SEC14L4 SLC2A13 MBOAT2 TMEM151A SIMC1 ATP23 DDT CDH23 STX16 TEDC1 GPSM1 NUF2 RSPH10B URGCP-MRPS24 ZNF148 DDHD2 ATP2C1 STAG3 AHCTF1 YBEY SLC39A4 ADCK5 LNX2 GSTO2 MORN1 FARP1 HLA-DMB RECQL4 DRC8 NIPSNAP2 CLUL1 ARF5 DENND10 SLFN11 ALDH3B2 FRY FRMD3 PHF3 RIMKLB WFS1 HNRNPDL LRRC28 PSPH HSBP1L1 FOXO3 HDAC9 ACVR1C SCGB2B2 CDC14B ARC GAGE1 F2RL1 NR5A2 TTLL7 TNFAIP3 SYNPO2L CTAGE4 MYC SF1 DCAF10 CMC4 NRXN3 THAP12 CDKL2 STON1 AMN1 INPP5E FTHL17 SENP1 CA4 NPIPB5 CBR4 SGSM1 FANCD2OS ONECUT3 GPR157 ACVR2A ZNF703 TPM1 SLC35C1 URGCP PPM1M ZNF786 PARL ETV7 NAV1 LTBP4 GAL3ST3 GDF9 NUCKS1 PDLIM2 TLDC2 ARL3 HAT1 ZNF254 NMT1 ADIPOR1 TRIM35 WASF1 THUMPD2 SLC13A3 PAWR UBR3 OPRL1 RBP3 FZD9 KIT HNRNPAB XRCC1 NADK2 SRRT PLA2G2E ADRB3 PKD1 THAP5 TNIP1 CHRNA3 PHYH PLXNA3 ZNF692 AASDHPPT FAM117B CTNNA2 MAP3K11 CFLAR UFSP1 PPP1R12C PODXL2 CSRNP1 MYMK ARAP2 EHMT2 UBIAD1 TRIP10 SLC7A8 SLC38A5 ENG PHC2 FTL RBFOX2 ZNF276 PTP4A2 PLCH2 ADCK2 SGCB PGBD1 SLC30A8 GCLM NUDT3 SYNE1 ARPC1B GPR26 DGKE IFT22 PNMA6A PITPNC1 AK4 ENTR1 XYLT2 DOCK6 RAB6A SERTAD2 RER1 CADM2 SLC4A4 CCDC14 TPRN SLC10A3 EIF1AD VANGL1 FRMPD1 SERP2 TNS2 DGKK TBKBP1 PXN VWA1 DSG2 TMEM130 CROT TMEM187 MYO1B PKP4 F10 CCNI2 LGALS8 REEP1 CDR2 ENGASE HELB WASHC4 ERAP1 MAPK6 EIF3K ARCN1 SDHAF1 BMP7 TSPOAP1 LMBR1 HNF1B VPS13D RARG PRKAG1 MKS1 KCNS3 PPA1 TK2 SRSF9 ZBTB7A SRRM3 NR4A3 DEK SMTNL2 HCFC1 DHDDS FAM13C KCNJ2 PAFAH2 NEURL3 PPP2R2C NLK GAGE2A PPP4C TMEM131 BHLHE23 ICA1 REXO4 TTLL10 CCL22 EGR4 UNC5A SERPINI1 BACH2 ABHD5 RFXAP ZNF32 ASB13 SLC38A6 MRPL40 ZMYM2 ZIC3 FAM220A TMEM65 N4BP1 MRPL35 CARM1 KCTD14 USP46 TIMCC ASMT ARK2C PLEKHG5 NPTXR PACS1 CTBP2 PRICKLE4 RAB26 HSF5 PWWP2B PET117 SCAF1 MYRIP PACSIN3 OAF FABP3 RPL36 GXYLT1 YY1AP1 DNAJC11 RNF19A ZNF646 SHE OSBPL6 KANSL1 NACAD KIFC3 NPB SH2D6 NPR3 FGFR2 GSR SCGN TMEM255B BIRC2 DMC1 FUBP3 ZNF622 VPS29 CDK10 ZNF804B NECTIN3 IGF2BP2 FRS3 MRM1 POTEB ASXL2 FASTK LPIN3 CCDC102A PERP MYCBPAP NHERF2 PCDHGC4 CHRD VPS54 CNTNAP2 CLCN6 KRTAP10-12 IL17RA EPB41L2 POLR3GL P2RY1 MC5R PCID2 N4BP3 TTC9C TOM1L1 KRIT1 XKR8 ITPR1 FAM193A ATP11A PSMD3 P4HA2 POTEB3 TMEM250 SPATA22 GCM2 CUL1 NREP PEDS1 FBXL17 BTG3 ABTB3 SLC47A2 CRK NUDT22 KAT6A SPNS2 POU3F1 ZNF331 AHDC1 RGCC ABL2 NR2F2 HSP90AA1 RFPL1 CALU STK32A PXDN MSANTD3 MYCBP HECTD4 B3GALT5 EPHX4 SGSM2 EIF5 AUP1 SH2B1 CRIP2 TMEM53 FN1 ACHE IFNGR2 CAPN5 CEP57L1 IGSF9 TCTN2 SETD2 PNPLA7 SLC31A2 HEY2 PPP1R27 CELF5 PIP4P1 KCNIP1 ZBTB21 SNAI3 ANKRD65 FOXN3 MDH2 KLK7 DVL3 SLC26A4 CFAP299 TMEM43 DNAJC17 ZC3H14 SUMO2 RRP1 LAMB3 ATP1A1 MOSMO GALNT15 CR1L CORO1B IAH1 TRIM33 USP17L12 SOX18 CCDC57 KIAA1143 EPG5 SNX18 BRD10 PTPN20 AEBP2 MAP2K5 KIF5B SLC6A14 ATAD1 TBC1D14 TMEM54 CDKN2C PCDH1 STMP1 LBX1 CNNM2 SDR39U1 PRKRA ZNF98 SOWAHC RABEPK ANTKMT SLC25A12 GABPB1 ZC3HAV1L PANK2 STAU2 FRS2 LHX8 VPS37D SCARB2 OSBP2 CSAG1 ATG2A HGFAC GDF10 ZNF33B ZNF3 PSTPIP1 ITGB5 GDPD5 DYNLT4 HDDC3 SH3GLB1 HTATSF1 ELOVL1 SNRPG RBM48 DOK7 PIANP NAB2 PSTPIP2 PTPRR EBAG9 ARHGAP45 ZMYND15 ST6GALNAC3 GH2 ROR1 NXPH2 ANKRD12 HPS3 MAPK7 SEZ6 HOXD8 S100A13 TXNDC17 NGLY1 FMNL1 ZNF737 FKBP2 PDS5A LMF1 KCNQ2 HOXD9 KCTD17 KEAP1 B4GALT6 COA4 NCOA3 CYP51A1 SYT10 ISLR2 REEP3 AK3 SMCO4 RYR2 TMEM8B FAM110A MDK TARBP2 PRKCZ SUN2 ACTG1 IGSF11 HADHB ALDH2 DCP1A ECHS1 ERBB4 YOD1 PGAP2 RELL1 TPMT GDI1 PDSS1 RCAN3 OSCP1 UBXN2A M1AP ZNF175 CD55 GPRIN1 CEBPA ZNF350 RASSF10 MED8 MYPOP S1PR5 DPYSL5 DNMBP GUK1 GPR83 RHBDL3 DESI2 NSDHL NAAA EPS8L1 SURF1 FOXL2 UBA1 PREP DAZL TPD52L2 CIDEC NFIC FIGLA WNT7A HDGF NFIB TIMP4 POPDC1 TINF2 DYRK1A TESMIN IRF2BP2 PCDHGC5 FGF18 MPC2 ZSCAN25 RANBP9 EDA2R MRPL2 TLE5 COBLL1 TNNI1 ABCF1 SCD5 SMARCA5 SHISAL2A TRIM29 RRM2 NETO2 FANCL GPSM2 HSPB7 BLOC1S5 CCDC69 CREBRF FZR1 CYP20A1 MSL3 CTTNBP2 MYB PNMA1 CCNO PGM5 TESC ZBTB9 KDM4B FAHD2B TSKU HS3ST2 ARNT2 PCCA PARD3 MRPL45 KCNIP3 FBXO39 CYB561D2 CDH11 ALAD ELAVL3 SNAP25 SUPT20H CD209 NTSR1 LY6E P4HA1 MPPED2 A4GALT SKI HAPLN3 CAPN1 USP12 NFYA TDG TGIF1 DACT2 TDO2 ZNF544 PSMG1 ETS1 ATE1 SCN8A EEIG1 PPM1L KDM2B ALDH1A2 LRRC37A3 MAGEA2 CFAP74 ZNF497 MAP2 CWF19L2 DHRS4L2 ZNRF3 INSYN2A FCER1G KLC1 SERPINB6 WIPF1 TMEM179B NFASC EFTUD2 SPSB2 CLDN18 GCFC2 SPACA5 EIF5B TMEM165 TMEM185B CNTN5 ZCCHC7 GADD45GIP1 ASPG DBN1 AMFR
Column: 13046_2019_1322_MOESM7_ESM.xlsx-Table_S2_3-Unnamed_0

Genes (7): RCAN3 TGFB1I1 HNF1B UBA52 P4HA1 ZNF786 FAHD2B
Column: 13046_2019_Article_1322.nxml--Gene
Caption: the first five hundred most significantly enriched sgRNAs using a random number generator (Table **1**)  sgRNAs chosen for biological validationHNF1BRCAN3P4HA1UBA52ZNF786FAHD2BTGFB1I1MAP 3 K20

Paper: PMC6647307
